Paper: PMC4765225
Source: Rummagene, which extracts columns of genes from supplementary tables. Genes are given as human symbols even where the study used another organism, and not in the table's order.

Column: 13024_2016_Article_85.nxml--FTD_gene
Caption: proteins are involved, mainly, in either protein catabolic or intracellular vesicle transport processes (Table **4**)  Novel potential risk factors in FTDKHSRPSF3A1CREBBPMLL2SRCAPHCFC1MARK2MARK4EP300AKT1ATN1SGTACRKLTLE3CYBBDOCK8HLA-DMAHLA-DMBCD74COPB2SERINC1NRD1TTC37CAND1PSMD12MYCBP2ATL1UBQLN1APPELAVL1EIF2B2CUL2NF1NIPSNAP1BTRCARFGEF2COPS3PLAACLTAANXA7SEC23AUSP9XSTAMHSPA13RAB11ARTN3
Genes (8): C9orf72, CTSC, GRN, HLA-DRA, MAPT, TMEM106B, UBQLN2, VCP
